Gene lists read by software from the paper's tables and supplementary files (Rummagene). Names were converted to human gene symbols, whatever the organism studied; row order is not kept.

Genes (6): B4GALT6 GM2A MEX3C NFKBIZ PIK3C2A PTPN11
Column: v1.xml-Table_2-Gene_symbol

Genes (25): AGAP1 AKAP10 AP3B1 ATP11B ATP6V0E1 ATRX EIF4G3 ERC1 EXOC6B FLVCR1 MACF1 MBNL1 MED13L NRDC NSD3 PICALM PKP4 RAI1 ROCK1 SMARCC1 UBE2J2 WNK1 ZBTB34 ZNF407 ZNF75D
Column: v1.xml-Table_3-Gene_symbol

Genes (17): ARHGEF28 CCL20 CSF2 CXCL2 CXCL3 CXCL8 HCAR3 IL20 IL36G IL6 KRTAP2-1 LIF NFKBIZ PLAUR PRDM1 SPRR2B TNF
Column: v1.xml-Table_4-Gene_symbol

Paper: PMC3742039
